Paper: PMC6125363
Source: Rummagene, which extracts columns of genes from supplementary tables. Genes are given as human symbols even where the study used another organism, and not in the table's order.

Column: 41467_2018_5696_MOESM39_ESM.xlsx-Supplementary_Data_36-Unnamed_13
Caption: from the patient without lymph node metastasis (N0) (Fig. 7b–e, Table 3; Supplementary Data 33−**37**)  Supplementary Data 36
Genes (6): COL6A1, CSTB, ITGAV, LTA4H, NDRG1, PGK1

Column: 41467_2018_5696_MOESM39_ESM.xlsx-Supplementary_Data_36-Unnamed_14; 41467_2018_5696_MOESM41_ESM.xlsx-Supplementary_Data_38-Unnamed_8
Caption: from the patient without lymph node metastasis (N0) (Fig. 7b–e, Table 3; Supplementary Data 33−**37**)  Supplementary Data 36
Genes (5): COL6A1, ITGAV, LTA4H, NDRG1, PGK1

Column: 41467_2018_5696_MOESM30_ESM.xlsx-Supplementary_Data_27-Supplementary_Data_27_Selection_of_peptides_and_transitions_for_SRM_analysis
Caption: monitor peptides derived from CSTB, NDRG1, LTA4H, PGK1, COL6A1, ITGAV, and MB (Supplementary Data 27-**28**)  Supplementary Data 27
Genes (7): COL6A1, CSTB, ITGAV, LTA4H, MB, NDRG1, PGK1

Column: 41467_2018_Article_5696.nxml--Gene_name
Caption: associations between the clinicopathological parameters and CSTB, PGK1, COL6A1, and ITGAV expression (Supplementary Data **2**)  Kaplan−Meier survival analysis of OSCC patients according to the levels of protein expression obtained by IHC analysisCSTBLower expression in ITFEqual expressionHigher expression in ITFNDRG1PGK1ITGAV
Genes (13): ACTR2, COL1A2, COL6A1, CSTB, FSCN1, ITGAV, LTA4H, MB, NDRG1, PGK1, S100A8, S100A9, THBS2
